Paper: PMC2963138
Source: Rummagene, which extracts columns of genes from supplementary tables. Genes are given as human symbols even where the study used another organism, and not in the table's order.

Column: PPAR2010-325183.nxml--Unnamed_0
Caption: cell lines are scarce and most of them studied only few genes [76, 79] (**Table 2**)  Modulation of gene expression in human liver cell models after treatment with PPARγ agonistsmodeltreatmentmethodABCB1ABCC2+−0CCND1CDKN1AFABP1FASNCYP1A1CYP1A2G6PCPDK4HMOX1PTGS2HNF4APPARGGSNTIMP1PDIA4ACTA1
Genes (44): ABCB4 ABCC3 AFP ALB ALPL CAT CCNE1 CCNG1 CDH1 CDKN1B CEBPA CEBPB CPT1A CYP2B6 CYP2C9 CYP2E1 CYP3A4 FBP1 GADD45A GADD45G GSTA1 GSTP1 HMGCR HSPA1A IGFBP1 INSIG1 INSIG2 JUND LDLR MYC NR1I2 NR1I3 PCK2 PTGS2 RGN SKP2 SLC10A1 SLCO1B1 SLCO1B3 SREBF2 TGFA TGFB1 TXN UGT1A10

Column: PPAR2010-325183.nxml--Ref
Genes (18): ABCB1 ABCC2 ACTA1 CCND1 CDKN1A CYP1A1 CYP1A2 FABP1 FASN G6PC1 GSN HMOX1 HNF4A PDIA4 PDK4 PPARG PTGS2 TIMP1
